Source: Rummagene, which extracts columns of genes from supplementary tables. Genes are given as human symbols even where the study used another organism, and not in the table's order.

Genes (6): MSH5, BAG6, GPANK1, CLIC1, PRB3, C6orf47
Column: mmc2.docx-4-Genotype
Caption: Supplementary data 2

Paper: PMC10534236
